Paper: PMC13592696 (part 9 of 9)
Source: Rummagene, which extracts columns of genes from supplementary tables. Genes are given as human symbols even where the study used another organism, and not in the table's order.

Column: pntd.0014593.s009.xlsx-OROV1_UP-BeWo_1_0; pntd.0014593.s009.xlsx-OROV1_UP-JEG-3_1_0
Genes (19): ITFG1, LDB1, TAF13, OPN3, DUS1L, ACTN4, RHBDD2, FDXR, PCSK7, SLC52A2, NEU1, STX3, DDIAS, LAMP1, SLC25A33, CPT2, SMPD1, OSTM1, GINS4

Column: pntd.0014593.s009.xlsx-OROV2_UP-BeWo_1_0; pntd.0014593.s009.xlsx-OROV2_UP-JEG-3_1_0
Genes (5): TNFRSF25, PLIN4, TRIM56, STX1A, IFNL3

Column: pntd.0014593.s009.xlsx-OROV1_DOWN-BeWo_1_0; pntd.0014593.s009.xlsx-OROV1_DOWN-JEG-3_1_0
Genes (11): GJB7, SH2B2, ACTMAP, GSDME, KDM6B, ZNF692, SLC35H1, PPFIA3, FBRS, NFKBIL1, RASGRF2

Column: pntd.0014593.s009.xlsx-OROV2_DOWN-BeWo_1_0; pntd.0014593.s009.xlsx-OROV2_DOWN-JEG-3_1_0
Genes (11): LAMB1, SSH3, NID1, FBN2, LRP1, SMARCA2, IL6ST, LAMC1, NEMP2, JAM3, SEPTIN10

Column: pntd.0014593.s010.xlsx-OROV1_UP-BeWo_1_0
Genes (69): DDX60, IFIT5, ISG15, TRIM25, RSAD2, STAT2, OAS2, TDRD7, DTX3L, IRF9, SLC25A28, NAPA, LY6E, PML, SLC15A3, HEG1, ISG20, SP110, CCL5, OAS1, TAP1, UBE2L6, IFIH1, TNFSF13B, B2M, STAT3, IFI16, IFITM3, IFI35, GBP1, CRY1, IFITM1, GAK, IRF1, OAS3, PXK, BST2, CCDC92, ANKFY1, MX1, TAP2, SAMHD1, IFIT1, PLSCR1, PSMB8, IRF7, USP18, BATF2, IFIT3, CASP7, PARP12, APOL2, AHNAK2, VAMP5, IFI27, C1S, HERC6, STAT1, LGALS9, DHX58, APOL1, RNF24, SOCS1, PMAIP1, PNPT1, LAMP3, IFI6, HSH2D, IFIT2

Column: pntd.0014593.s010.xlsx-OROV1_UP-JEG-3_1_0
Genes (101): MAP3K5, GAK, OAS1, PNPT1, TNFSF13B, UNC93B1, GALNT2, VAMP5, PXK, ISG20, IRF1, IRF7, OAS2, TDRD7, IFIT5, SAMD4A, IFITM1, DHX58, RPL22, HSH2D, PLEKHA4, NAPA, NCF1, JAK2, PARP12, SLC15A3, IFIT1, SP110, HLA-F, STAT3, IFI35, APOL1, HES4, HERC6, TRIM25, OAS3, CRY1, CD38, IFI6, ISG15, MX1, ANKFY1, CCNA1, FNDC3B, NCOA3, C1S, LGMN, ADAR, LIPA, MASTL, BST2, GEM, TAP2, MKX, IFIT2, UBE2L6, ATF3, GBP1, TYMP, EIF3L, IFI16, STAT2, PRKD2, IFITM3, PSMB8, TRIM14, PPM1K, PML, PLSCR1, DTX3L, MYD88, RBCK1, GJA4, ULK4, HEG1, SAMHD1, HPSE, LY6E, RNF24, IFI27, ABTB2, RBM25, AKT3, LGALS9, GTPBP1, PMAIP1, LEPR, NPAS2, SPTLC2, STAT1, OPTN, CCDC92, IFIH1, RSAD2, LAMP3, CCL5, TAP1, IFIT3, USP18, IL6ST, DDX60

Column: pntd.0014593.s010.xlsx-OROV2_UP-BeWo_1_0
Genes (72): OASL, PARP12, GBP1, IFITM3, SOCS1, IFI16, PML, IFIT3, MX2, LAMP3, SAMHD1, STAT3, NAPA, GAK, PXK, XAF1, TAP1, HES4, IFIT5, RBM25, CASP7, C1S, CCL5, SLC15A3, ISG15, DDX60, RSAD2, HEG1, IRF9, APOL2, PNPT1, ANKFY1, PHF11, BATF2, IFI35, IFIT2, STAT2, CRY1, DHX58, USP18, OAS2, TDRD7, OAS3, IFI44L, LY6E, IRF1, PSMB8, B2M, IFIH1, HERC6, PLSCR1, OGFR, DTX3L, OAS1, MX1, IFI6, STAT1, TRIM21, IRF7, IFITM1, IFI27, IFIT1, BST2, APOL6, APOL1, TAP2, TRIM25, TLR3, SP110, UBE2L6, ISG20, HSH2D

Column: pntd.0014593.s010.xlsx-OROV2_UP-JEG-3_1_0
Genes (84): MAP3K5, GAK, HERC6, ATF3, APOL1, BCL2L14, CCL5, PRKD2, ATP10D, SP110, PNPT1, RAB27A, NPAS2, MT1X, RBM25, ISG20, GBP1, CRY1, ANKFY1, IRF7, VAMP5, MX1, JAK2, FNDC3B, TDRD7, ISG15, DHX58, TRIM25, CCDC92, UBE2L6, HLA-F, AKT3, DDX60, PARP12, LEPR, SAMD4A, HLA-E, LGALS9, NCOA3, STAT2, MTHFD2L, IFITM1, IFIH1, TNFSF13B, IFIT1, MASTL, JUNB, ABTB2, PLEKHA4, ALDH1A1, NCF1, IFI35, IFIT3, TAP2, LAMP3, C1S, RBCK1, DTX3L, IFIT2, GEM, PPM1K, BLVRA, NRN1, PSMB8, PXK, HES4, GTPBP1, IFIT5, PMAIP1, APOL6, TYMP, MKX, BST2, IFI6, USP18, IRF1, ULK4, SLC15A3, GBP3, OAS3, RNF24, HEG1, IFI27, CD74

Column: pntd.0014593.s010.xlsx-OROV1_DOWN-BeWo_1_0
Genes (14): SQLE, FUT4, TNFSF10, PNRC1, PDK1, TCF7L2, HK2, DUSP5, NFIL3, PABPC4, DDIT4, MARCKS, SERPINE1, SSBP3

Column: pntd.0014593.s010.xlsx-OROV1_DOWN-JEG-3_1_0
Genes (57): NUP50, PFKFB3, DUSP5, PNRC1, SLC1A1, SNN, OGFR, RIPK2, CPT1A, TBX3, MCL1, PDK1, ZC3HAV1L, HK2, TNFSF10, GLRX, TMEM140, TRIM5, RNF19B, HLA-G, TLK2, PIM3, B2M, ODC1, SSBP3, HLA-C, TRIM38, PABPC4, DDX3X, SOCS2, MAX, ELF1, IRF2, CEBPD, DDIT4, SERPINB9, PTMA, CD274, COMMD3, NDC80, BAG1, ARG2, P2RY6, FUT4, ADM, N4BP1, EPAS1, B4GALT5, PUS1, CCND3, DYNLT1, IFNGR1, TCF7L2, NMI, SQLE, NFIL3, MARCKS

Column: pntd.0014593.s010.xlsx-OROV2_DOWN-BeWo_1_0
Genes (7): SQLE, TCF7L2, DDIT4, FUT4, IL6ST, MARCKS, SERPINE1

Column: pntd.0014593.s010.xlsx-OROV2_DOWN-JEG-3_1_0
Genes (56): B4GALT5, MARCKS, DDIT4, PUS1, SERPINB9, MAX, SNN, HK2, CPT1A, BUB1, CCND3, TCF7L2, TNFSF10, EHD4, ELF1, PTMA, ACSL1, ODC1, CEBPD, CHMP5, ERLIN1, B2M, SLC16A1, SOCS2, SLC25A28, FUT4, P2RY6, GLRX, ADM, PDK1, TBX3, SQLE, RIPK2, SLC1A1, LRG1, BAG1, HLA-G, C4orf33, NDC80, DYNLT1, NUP50, RNF19B, IL6ST, SSBP3, PABPC4, OGFR, ARG2, IFNGR1, TLK2, NFIL3, LGMN, PIM3, DDX3X, MCL1, EPAS1, PNRC1

Column: pntd.0014593.s010.xlsx-Unique_UP-BeWo_1_0
Genes (8): RNF24, AHNAK2, CCDC92, LGALS9, UCP2, VAMP5, TNFSF13B, PMAIP1

Column: pntd.0014593.s010.xlsx-Unique_UP-Unnamed_2
Genes (11): PHF11, TRIM21, HES4, XAF1, IFI44L, RBM25, MX2, APOL6, TLR3, OGFR, OASL

Column: pntd.0014593.s010.xlsx-Unique_UP-JEG-3_1_0
Genes (29): STAT3, IL6ST, TRIM14, HPSE, SPTLC2, LY6E, UNC93B1, ADAR, OAS1, LIPA, MYD88, BST2, STAT1, IFI16, NAPA, CD38, SAMHD1, TAP1, IFITM3, EIF3L, CCNA1, GJA4, HSH2D, PLSCR1, OPTN, PML, GALNT2, LGMN, OAS2

Column: pntd.0014593.s010.xlsx-Unique_UP-Unnamed_5
Genes (14): BLVRA, MTHFD2L, ATP10D, BST2, RAB27A, JUNB, BCL2L14, MT1X, CD74, GBP3, HLA-E, ALDH1A1, APOL6, NRN1

Column: pntd.0014593.s010.xlsx-Unique_DOWN-BeWo_1_0
Genes (8): HK2, SENP3, PDK1, DUSP5, PABPC4, PNRC1, NFIL3, TNFSF10

Column: pntd.0014593.s010.xlsx-Unique_DOWN-JEG-3_1_0
Genes (12): ZC3HAV1L, COMMD3, HLA-C, IRF2, PFKFB3, TRIM38, DUSP5, TRIM5, TMEM140, NMI, N4BP1, CD274

Column: pntd.0014593.s010.xlsx-Unique_DOWN-Unnamed_5
Genes (11): SLC16A1, SLC25A28, EHD4, CHMP5, ACSL1, LRG1, BUB1, LGMN, IL6ST, C4orf33, ERLIN1
